Paper: PMC8261504 (part 64 of 183)
Source: Rummagene, which extracts columns of genes from supplementary tables. Genes are given as human symbols even where the study used another organism, and not in the table's order.

Column: ADVS-8-2101458-s013.xlsx-S_Table_8_3_GSE21032-Unnamed_171
Caption: Supporting Table 8.3  Click here for additional data file
Genes (514): ABCA1, ABCC3, ACACB, ACOT4, ACSL4, ACTA2, ACTG2, ACY3, ADAM19, ADAMTS14, ADCY7, ADGRF5, AFF1, AFG2B, AGMAT, AGPS, AGR2, AGRN, AGTRAP, AIMP1, AKR1D1, AKTIP, ALDH3B1, ALG10, ALOX12, AMBRA1, AMIGO2, AMOTL2, ANAPC15, ANKFY1, ANKRD44, ANKZF1, AP2M1, APEX2, APOA1, APOBEC3C, APOBEC3F, APP, ARHGDIA, ARHGEF37, ARL16, ARMC3, ARNT, ASF1A, ASF1B, ATG101, ATP5MG, ATP6V0E1, ATP6V1B2, ATXN1, AVPR1A, AZGP1, B4GALNT1, BASP1, BATF3, BCAT2, BCL6, BCL6B, BCR, BEX1, BHLHE40, BLK, BMERB1, BNIP3L, BRS3, BTG1, BTN3A2, C1S, C5AR1, C6orf132, CA7, CACNB2, CACNG2, CAMK2D, CAMKK2, CAPZB, CASP4, CCBE1, CCHCR1, CCN1, CCT5, CD180, CD1B, CD300LB, CD69, CD93, CDA, CDC14B, CDC20, CDC42EP4, CDCP1, CDH2, CDH3, CDK3, CEP20, CEP295, CHD1, CHPT1, CHST15, CIRBP, CLCN7, CLDN7, CNMD, CNOT9, COBLL1, COIL, COL4A2, COPS8, COX11, CPE, CREBBP, CREBZF, CRK, CRYGS, CSF2, CTNNA1, CUX1, CXCL2, CXCL5, CXCL6, CXCR3, CXCR5, CYBA, CYP26B1, DAGLA, DBI, DCAF8, DCN, DCT, DEFB103A, DGLUCY, DHH, DIS3, DMC1, DNAJB4, DNAJB6, DNASE2, DNM2, DNMBP, DPEP1, DSN1, DTX3, E2F1, ECHDC3, EGFR, EGR1, EIF2S2, EIF5AL1, ELOB, ELOVL6, ELP5, ENO3, ENPP1, EP300, EPB41L2, EPHX2, EPOR, ERF, ESAM, EXO1, F2R, FAM111A, FBP1, FBXO32, FGF23, FGL2, FKBP3, FMNL1, FMNL2, FN1, FN3KRP, FRAS1, FRMD4A, FRMD4B, FRZB, FSCN1, FUT7, GALNT7, GAS6, GCAT, GET4, GFUS, GID8, GLB1L2, GLIPR1, GLP1R, GLRX, GNG12, GOSR2, GPC2, GPD1, GPD2, GPLD1, GPR65, GPR88, GPT, GSE1, GSK3B, GSTZ1, GTF2B, GTF2I, GYG2, H4C5, HAUS6, HCRT, HEMK2, HES1, HIF1A, HK2, HLA-A, HLF, HMGB3, HMGCR, HMGCS2, HMOX1, HNRNPC, HOMER3, HOOK3, HOXA6, HPSE2, HSH2D, HSPA4, HTR3A, HTR6, HTRA1, IDI1, IDS, IER5L, IFNA21, IGFLR1, IL1R2, IL2RG, IMP3, INO80E, IRF8, ITGA2B, JAG2, JUN, KAT6B, KAZN, KBTBD2, KCNG1, KCNQ3, KCNS3, KDM3B, KIF11, KIF22, KIFAP3, KIFBP, KLF7, KRT38, KSR1, LAMA5, LAMC2, LBR, LBX2, LCOR, LGALS1, LILRB2, LPAR6, LPCAT2, LPCAT4, LY6G6C, MACROH2A1, MAFF, MAGED2, MAMDC2, MAOA, MAP2K2, MAP3K4, MAT2A, MBNL1, MCEMP1, MCM2, MED11, MED28, MEST, MGP, MID1, MKLN1, MLF2, MME, MMP15, MOK, MPPED2, MRPL4, MTCH2, MTF2, NABP1, NAGLU, NAP1L1, NCBP1, NCOR1, NDUFAF5, NDUFS1, NDUFS2, NET1, NEURL1, NEXN, NF2, NMB, NOL11, NOS1AP, NPR3, NR1I2, NR4A1, NRG1, NRP2, NUSAP1, OAS1, OGFOD2, ONECUT1, OR2A5, OR52B6, OTUD1, OXCT1, PCDHGA6, PCM1, PDE1C, PDE2A, PDE4DIP, PDILT, PGLS, PGM3, PIK3CD, PIP5K1A, PKD1L2, PKDCC, PLA2G10, PLA2G2F, PLAGL1, PLAUR, PLEKHH1, PLOD1, PLTP, PMPCA, PNMA2, PNMT, PNRC1, POLD2, POLE2, POLR2G, POU3F3, POU5F1, PPIF, PPP3CB, PPRC1, PRDX6, PRMT6, PRMT9, PROKR2, PSMA5, PSMC2, PSMC5, PSPH, PTEN, PTGS1, PTPN9, PTTG1, PYROXD2, RAB26, RAB5B, RABGGTB, RAD51D, RAP1GDS1, RARS1, RASSF5, RBM12B, RBM5, RCAN1, RET, RFC4, RFX7, RGS10, RGS18, RGS4, RIC8B, RIMOC1, RNASET2, RND3, RNPC3, ROBO1, RPL14, RPL17, RPL31, RPL37A, RPL39, RPL5, RPS17, RPS6KB2, RRAGA, RRAGD, RRM2, RSAD2, RSRC2, S100A2, S1PR1, SAPCD2, SAT1, SCAF8, SCCPDH, SCD, SCN9A, SCNN1A, SDC1, SDHA, SDR42E1, SEC22B, SEMA3F, SEMA6D, SERPINB5, SFRP1, SHBG, SIDT1, SIGMAR1, SKIC2, SKIC3, SLAMF8, SLC25A10, SLC25A13, SLC25A15, SLC26A7, SLC35A3, SLC35G2, SLC43A3, SLC6A1, SLC7A1, SLC7A7, SLC8A1, SLITRK1, SMPDL3A, SNX5, SOCS2, SPMIP6, SPTSSA, SRF, SRP14, SRPK3, SRRM2, SS18, SSPN, SSR2, ST6GALNAC2, STAT3, STBD1, STEAP3, STIL, STK38, STRN4, STYK1, SULT2A1, SUPT6H, SZRD1, TAGAP, TAP1, TBC1D30, TBR1, TBXA2R, TCF7, TENM4, TERF2IP, TFF1, TFF2, TGDS, TGS1, TIMP3, TIPIN, TLX3, TMEM230, TMEM245, TMEM45A, TMEM87A, TNFAIP3, TNFRSF12A, TNIK, TOM1, TOX, TP53, TPP2, TPRA1, TPX2, TRAK2, TRIM13, TRIM34, TRIM44, TSG101, TST, TTC9C, TUBB, UBE2N, UCP1, UMPS, USP36, VAMP1, VSIG10L, WLS, XAF1, XPO4, XRCC6, YIPF2, ZBTB18, ZBTB41, ZDHHC3, ZHX1, ZNF184, ZNF292, ZNF354A, ZNF416, ZNF43, ZNF470, ZNF516, ZNF74, ZP3, ZW10

Column: ADVS-8-2101458-s013.xlsx-S_Table_8_3_GSE21032-Unnamed_172
Caption: Supporting Table 8.3  Click here for additional data file
Genes (510): A2M, ABCA12, ABCC4, ABCD2, ABCG4, ABI3BP, ABLIM1, ACBD3, ACE2, ACSL1, ACSL3, ACSM5, ADAMTS18, ADAMTS6, ADAR, ADGRG6, ADK, AKAP12, AKR1C1, ALG2, AMT, AMY2A, ANKRD12, ANKRD23, ANXA4, APOB, APOM, APP, AQP3, ARF3, ARL6IP5, ARMCX6, ARPC1B, ASF1B, ATP13A3, ATP1B1, ATP5MJ, ATP6V0E1, ATP6V1C1, ATR, ATXN2, B3GALNT2, BAALC, BASP1, BBOX1, BCL2L11, BHMT, BLOC1S5, BMP2, BRD3, BTBD1, BTG1, BTG2, BUB3, C2CD4A, CA12, CACNB3, CADM1, CALD1, CALM1, CAMKV, CASP1, CAV2, CBLN3, CCL18, CCNA2, CCT2, CDC50B, CDC6, CDK1, CDKN2B, CDO1, CELSR2, CENPA, CENPK, CENPT, CEP55, CHGB, CHTF18, CIDEA, CITED1, CKS2, CLEC4G, CLK1, CNR1, CNTN1, COXFA4, CPNE9, CREB1, CRIM1, CTPS1, CXCL10, CXCL13, CXCL2, CYLD, CYP2E1, DAB2, DAXX, DCTN2, DDB2, DHFR, DIDO1, DIS3, DKK1, DLX3, DNAAF2, DNAJC7, DNAJC9, DNM3, DOCK9, DOK3, DPH6, DPM2, DPYD, DSC2, DSE, DTL, DYDC2, DYRK2, EBAG9, EBF3, ECH1, EDEM3, EFEMP2, EHBP1L1, EIF3A, EIF4H, ELAC2, ELL, ELOA, EML4, EMP1, ENSA, EPB41L4B, EPHA2, EREG, ERF, ETFA, ETV5, EXOC3, F2R, FAM171A1, FBXO9, FECH, FEM1C, FGD3, FKBP2, FKBP8, FMNL1, FOLH1, FOLR1, FRZB, FUCA1, FUS, FYN, GAB2, GABRQ, GADD45G, GALK2, GALNT10, GART, GAS2L1, GBP1, GFI1B, GINS1, GLP2R, GLS2, GNA14, GNPAT, GNS, GPA33, GPM6B, GPR152, GPR65, GPR68, GRTP1, GSN, GSTCD, GSTM5, H2AZ1, H2BC17, H3C10, HCLS1, HCRTR1, HECTD2, HEXB, HEYL, HGF, HIF3A, HIGD2A, HLA-B, HMGCS1, HNF1B, HNRNPA3, HNRNPUL1, HOXC11, HOXD8, HPRT1, HRAS, HSF4, HSPA1A, IFI30, IFNA4, IFNA5, IFRD1, IFT140, IL12A, IL15, IL18, IL21R, IL32, IL7R, INSIG1, IRX2, ITIH4, ITM2A, JAG1, KALRN, KCNK2, KCNS1, KDM6A, KIF11, KIF15, KIF23, KIF2C, KLHL15, KMT2C, KRT10, KRT80, LAMB3, LAMP3, LDHB, LDHD, LDLR, LGALS2, LGALS3BP, LGALS8, LIF, LIG4, LIMK1, LMNB1, LMNB2, LONRF2, LOXL1, LPAR3, LPL, LRBA, LRP8, LRRC14, LRRC32, LRRFIP1, LSM3, LSR, LTBP4, LUC7L3, LY6H, LY96, MAD2L1, MAGEA12, MANSC1, MAP1LC3A, MAP2K3, MAPK13, MAPK6, MAPRE1, MASTL, MATN1, MBOAT2, MCOLN3, MEAF6, MECP2, MED13, MEST, METTL1, MFN2, MIF, MLKL, MLX, MOB1A, MRPL33, MRPL36, MSH2, MSMO1, MTERF1, MTHFD2, MYC, MYH10, MYH13, MYO10, MYO9B, NAGPA, NBN, NCOR2, NDN, NDUFA9, NDUFB4, NDUFB5, NDUFB7, NDUFS3, NDUFS4, NEMF, NKAIN2, NMBR, NMRK1, NNMT, NNT, NPAS1, NPC1, NPIPB15, NPM3, NPR3, NRP1, NTS, NUF2, NUP155, NXF1, OASL, OR10A2, OR8K5, ORAI1, ORC6, ORMDL3, OSBPL10, OSMR, P2RY12, P4HA1, PABPC1, PAICS, PAK3, PAM, PAMR1, PAQR7, PCDHB11, PCF11, PCNT, PDPN, PER3, PHLDA1, PIGQ, PIGX, PIH1D1, PIK3R1, PIM1, PLA2G10, PLAGL1, PLBD1, PLCG2, PLEKHS1, PNISR, POLA1, POLI, POLN, POP7, POR, PPFIA1, PPFIBP1, PRCP, PRDM1, PRDM13, PRKCH, PROM2, PRPF39, PSMA6, PSMB8, PSMD1, PTGER2, PTHLH, PUS7, PVR, PXDN, QKI, RAB3IL1, RAB5C, RAD52, RAPGEF3, RASL11B, RBBP4, RBL1, RBM38, RBM39, RBP1, RENBP, RGCC, RGS4, RHOBTB3, RICTOR, RIOK3, RIT1, RNASE6, RND3, RNF220, ROBO2, ROBO4, ROCK2, RPE, RPL14, RPL18, RPL34, RPL41, RPS11, RPS12, RPS27A, RPS6, RUNX3, S100A2, S100P, SAMD4A, SCG5, SCN5A, SDCCAG8, SDF2L1, SELENOM, SEMA3B, SEMA4C, SEMA6B, SEMA7A, SERF1A, SERF1B, SERPINA5, SERPINE2, SEZ6L2, SFMBT2, SH3BGRL3, SIK3, SLBP, SLC17A9, SLC26A9, SLC35F2, SLC44A2, SLC6A13, SLC6A19, SLC8A3, SLFN12, SMC4, SMIM15, SNAPC3, SNF8, SNN, SOD3, SOS1, SP100, SPATA24, SPATA9, SPOPL, SPRYD7, SRSF6, SSBP2, STAM, STEAP4, STMN2, STOM, SVIL, TACC1, TACO1, TAX1BP3, TEX2, TF, TFAP2C, TFAP2E, THAP11, TIE1, TIPE1, TM7SF2, TMEM126A, TMEM126B, TMEM128, TMEM267, TMEM37, TMEM45B, TMEM79, TMEM9B, TMUB2, TNFAIP3, TNFRSF4, TNRC6B, TOR1AIP2, TPR, TPST2, TRIB1, TRIB2, TRMT1L, TSPAN2, TTC39A, TTI1, UBE2M, UBE2V2, UCK1, USP1, USP3, VGLL2, VPS45, VTA1, VWF, WDHD1, WDR26, WDR45, WDR54, WNT3, XCL2, YPEL3, YWHAE, YWHAH, ZFAND5, ZMYND10, ZNF148, ZNF195, ZNF446, ZNF805, ZNF91, ZNRF3

Column: ADVS-8-2101458-s013.xlsx-S_Table_8_3_GSE21032-Unnamed_173
Caption: Supporting Table 8.3  Click here for additional data file
Genes (503): AATF, ABCB5, ABI3BP, ACOT7, ADCY7, ADGRE1, AFM, AHSG, AIMP2, AKR1C2, AKR1C3, AKT3, ALDH4A1, ALOX12, ALOX5AP, ANP32A, AP5Z1, APOC1, APOOL, ARHGAP11A, ARHGEF25, ARHGEF4, ARID3A, ARID5B, ARIH2, ART3, ASB2, ATF3, ATP1A2, ATP8A1, AURKB, B4GALT4, B9D2, BAMBI, BARD1, BGN, BMERB1, BMI1, BRCA1, BRS3, BTG1, BUB1, CACNB4, CAMK2A, CBS, CCNG2, CCSER2, CD14, CD59, CDAN1, CDC20, CDC50B, CDCA8, CDH6, CDK1, CDK5, CDX2, CEBPB, CENPC, CENPU, CEP120, CFAP95, CFD, CKS2, CLDN4, COL17A1, COL1A2, COL22A1, COL6A1, COMMD4, COMP, COPS2, COQ3, CP, CPB2, CPT1C, CRHR1, CRIP1, CTBP1, CTDSP2, CXCL1, CXCL8, CYB561, CYP1B1, CYP2U1, CYP3A4, DAAM1, DAB2, DAD1, DCAF10, DCAF12L2, DCAF13, DCAF7, DDX49, DDX52, DEFB126, DEXI, DGAT2, DGKH, DHCR24, DHRS1, DLC1, DLGAP5, DNAJB9, DNM1, DNPEP, DOK2, DPH5, DPYSL3, DUS1L, DUSP1, DUSP5, DUSP6, E2F3, EBF1, EFHD1, EHD3, EID1, EIF2S2, EIF3A, EIF4E2, ELAVL2, ELMO1, ENAH, ENO2, ENPP1, ERCC6L, ESPL1, EWSR1, EXOSC5, EXOSC8, EXPH5, EZR, F3, FARSA, FEM1B, FGF2, FGFR1OP2, FLRT2, FOSL2, FOXO3, FSTL3, FUCA1, G6PD, GABBR1, GABPB2, GADD45A, GALNT2, GALNT6, GAP43, GAS1, GAS7, GBP7, GCNT2, GCNT3, GEMIN6, GFI1, GJD2, GLDC, GLRX, GMCL1, GNB4, GOPC, GPR107, GPR146, GSTT1, GTSE1, GYS2, H1-10, H2BC21, HACL1, HADH, HAS2, HAX1, HCRTR2, HDDC2, HERPUD1, HGF, HLA-C, HLA-DPA1, HLTF, HMGA1, HMGCS2, HNRNPAB, HNRNPL, HNRNPU, HPCA, HSCB, HSPA2, HSPA5, HSPBAP1, HSPG2, HTR1A, HTRA1, ID4, IDE, IFI44, IFNA4, IFNA5, IFNB1, IGF2BP1, ILF3, IMP4, IRAK2, IRGQ, IRS1, ISCA1, ITGB1, JAK1, JDP2, JUNB, KAT8, KCNG1, KCNS2, KDELR3, KEAP1, KIF1B, KIF4A, KIFAP3, KLC2, KLF5, KLHDC10, KLRB1, KMT5A, KRT19, KRT2, KRTAP19-2, LACTB, LDB2, LDLRAD4, LEAP2, LGALS9, LILRA2, LMNA, LPIN2, LRRC75B, LSM7, LTB, MAFB, MAGEA11, MAGEF1, MAK16, MAP2, MAP2K6, MAP3K1, MAP4K3, MAP4K4, MAPK12, MAPK14, MAPK8IP3, MARCKSL1, MBIP, MBP, MCCC2, MCM7, MCUR1, METRNL, MGME1, MGP, MICB, MIS18A, MLLT10, MMRN2, MNS1, MOV10, MRPL57, MT2A, MTDH, MUC1, MUC15, MYBL2, MYEOV, MYL12A, MYO1C, MYO1D, MYO6, N4BP3, NAALAD2, NACAD, NAMPT, NAT1, NCALD, NCOR2, NDFIP2, NDRG4, NDUFB6, NET1, NF1, NKAIN3, NLRP1, NOP16, NPAT, NPC2, NPY, NRIP1, NTN1, NTS, NUAK1, NUDT7, NUP153, OAS2, OAS3, OR6B3, OR6C2, P4HA2, PAM, PCGF2, PCLO, PCOLCE, PDE4D, PDIA3, PDLIM4, PDLIM7, PDRG1, PDZK1, PET117, PEX6, PHF1, PHF2, PICK1, PIK3R2, PKDCC, PKIB, PKP3, PKP4, PLAC8, PLD6, PLEKHA5, PLEKHB1, PLSCR1, PNISR, PNMA2, PNPLA8, PPARGC1B, PPCDC, PPP1R14A, PPP1R14C, PPP2R5A, PPP2R5C, PPP2R5E, PRDM4, PRDX1, PRIM2, PSD3, PSMA6, PSMA7, PSMD14, PTH2R, PTK6, PTPN11, PTPN22, PTPRC, PXDNL, QPRT, QRFPR, RAB27B, RACK1, RAN, RAP1A, RARA, RARRES1, RASGRP3, RASSF5, RBBP6, RBL1, RDH16, RFC1, RFC5, RGS19, RGS20, RGS4, RIOX2, RMI2, RNF11, RO60, ROCK1, RPL14, RPL18A, RPL36, RPL36A, RPP40, RPS5, RPS6KA5, RRAGD, RRP15, RWDD1, S100A14, S100A4, SAP30BP, SATB2, SCN9A, SCP2, SECISBP2L, SEMA3D, SETD4, SETMAR, SF3B6, SFTA2, SGCD, SHMT2, SIT1, SKIC3, SKP1, SLC11A1, SLC16A1, SLC19A2, SLC1A5, SLC22A23, SLC25A10, SLC25A15, SLC29A3, SLC2A1, SLC39A14, SLC9A1, SLFN11, SMAD2, SMAD5, SMARCAD1, SMCR8, SMG1, SNCA, SOAT1, SOD2, SON, SORL1, SOS1, SPAG5, SPINT1, SPRYD7, SQSTM1, SRC, SRGN, SRSF4, SRSF6, ST3GAL1, STAM, STAR, STAT1, STK17A, STXBP3, SUB1, SUV39H2, SVIL, TAC1, TBXA2R, TCOF1, TDRD1, TERF2, TET3, TGFB1, THBS1, TIMM17B, TIMM44, TJP1, TJP2, TMEM147, TMEM158, TMEM64, TNFAIP6, TNFRSF10B, TNFRSF10D, TNFRSF19, TOP2A, TOPBP1, TOPORS, TPR, TRIB1, TRIM23, TRIM25, TRIM45, TRPM3, TSC22D2, TSC22D3, TTLL7, TUBA1A, TYK2, TYROBP, U2AF2, UBA1, UBE2K, UBE3A, UFM1, UNC13B, UQCR10, USP14, USP4, UTP4, VCAM1, WDR7, WDSUB1, WFDC6, WHAMM, WTIP, ZC3H12A, ZMAT4, ZMYM2, ZMYND8, ZNF142, ZNF334, ZNF45, ZNF577, ZNF587, ZWINT

Column: ADVS-8-2101458-s013.xlsx-S_Table_8_3_GSE21032-Unnamed_174
Caption: Supporting Table 8.3  Click here for additional data file
Genes (504): AAGAB, AATF, ABCC9, ABCD3, ACAA2, ACACB, ADAM15, ADAM22, ADD3, ADGRE2, ADK, AGR2, AGTR1, AIF1, AIF1L, AKAP7, AKR1C1, AKR1C3, ALAS1, ALDH5A1, ALDOC, ALG6, AMD1, AMIGO2, ANK1, ANKRD13A, ANXA2, AOC2, AP3B2, APOB, APOE, AQP3, AQP8, AQP9, ARG1, ARHGAP12, ARHGAP30, ARHGAP4, ARMC5, ASMTL, ATOH1, ATP6AP1, AXL, B4GALT3, BAMBI, BBOF1, BCAP31, BCL3, BCOR, BICC1, BIN1, BNIP3L, BRAP, BSG, BTK, BUB1B, C1QBP, C3orf80, C8G, C9, CALM1, CALR, CAPN3, CARD14, CBX3, CCDC136, CCDC186, CCDC57, CCNG1, CCSAP, CD164, CD180, CD1A, CD7, CD93, CDC34, CDC42BPB, CDH3, CDO1, CERS6, CFL1, CIMAP1B, CKAP2, CLDN3, CLIC4, CLIP2, CNNM2, CNOT4, COQ2, CPE, CPEB4, CPNE3, CRACR2B, CRYBA1, CSNK1E, CSNK1G1, CSRNP3, CXCL9, CYB5B, CYB5R1, CYBA, CYP26A1, CYTH1, DCTN4, DDX20, DEK, DGCR2, DGKA, DHCR24, DHX9, DIAPH1, DLC1, DLL3, DMC1, DNAJB14, DNAJC10, DPEP3, DPY19L1, DPY19L3, DRD2, DSC2, DSP, DST, DUSP10, E2F8, EDC4, EFHC2, EFHD2, EHMT2, EIF2S1, EIF3B, ELMO1, EMP2, ENAH, EPB41L2, EPB41L4B, EPCAM, EPHX1, EPHX4, ERCC1, EVI2A, EVPL, EYA3, EZH2, F2RL1, FAM53C, FAR2, FARSB, FAS, FCER1G, FCER2, FCMR, FGF4, FGL2, FLII, FOS, FRZB, FURIN, FZD10, G3BP1, GABARAPL1, GADD45G, GATAD1, GBA1, GBE1, GET1, GFUS, GHRH, GIMAP6, GNA15, GPR50, GPRC5D, GPS1, GPX7, GSE1, GSK3A, GSTT1, GSTZ1, GZMH, H2AC11, H3-3B, H3C1, HAPLN1, HAUS4, HAX1, HCCS, HDAC9, HEPH, HJURP, HLA-DMA, HLA-E, HLA-G, HMGCL, HOXA4, HOXC6, HS3ST1, HSD17B2, HSPA1A, HSPB7, ICAM4, IFNA1, IFNA2, IFNA6, IFTAP, IGF2R, IQGAP3, IRF7, ITGA2, ITGA7, ITPR1, ITPR3, ITSN1, IVD, KAT6B, KCNJ15, KCNK12, KCNS3, KIF11, KIF27, KIT, KLHDC3, KPNA5, KRT23, KRT34, KRTAP15-1, KRTAP6-1, LCT, LDB2, LGALS3BP, LPAR5, LPCAT1, LPIN1, LSM14A, LSP1, LYRM1, MAGED2, MAOA, MAP2K7, MAPK6, MAPRE1, MAPT, MATN2, MDC1, MEGF6, MFAP2, MGST3, MLST8, MMP10, MPPED2, MRPL22, MRPL35, MRPS22, MS4A1, MSH6, MTERF4, MTHFD1, MVK, MX1, MXD3, MYCBP, MYO10, MYO6, NADSYN1, NCALD, NCOA3, NDEL1, NDUFAB1, NDUFB3, NDUFV1, NECAB1, NECTIN4, NEK2, NFATC1, NINJ1, NLGN1, NOP14, NOP58, NOX4, NPTX1, NPY1R, NPY2R, NQO1, NR2E3, NREP, NRP1, NSG1, NTS, NUDT15, NUTF2, NVL, OPCML, OR51A7, OR6C4, OSBPL1A, P4HA3, P4HB, PA2G4, PABPC4, PAFAH1B1, PARN, PARP3, PCGF6, PCSK6, PDCD4, PDGFRA, PDIA5, PER1, PGGHG, PGR, PHLDA1, PIGP, PIH1D1, PIK3R3, PIKFYVE, PIN1, PLAAT2, PLCB4, PLEKHF1, PLP2, PNP, POLB, POLR2D, POLR3K, POM121, PPAN, PPARD, PPARG, PPL, PPME1, PRAG1, PRC1, PRKAR2B, PRKCD, PRMT2, PROK1, PROSER1, PRPSAP2, PRSS23, PSMB1, PSMC3IP, PSMF1, PSMG1, PTCH1, PTPRO, PTS, PXDN, PYGM, QSOX1, RAB1A, RAB38, RABGAP1, RAC3, RAD23B, RAI14, RAP1GAP2, RAPGEF2, RARRES1, RARS1, RASL11B, RB1, RB1CC1, RBBP4, RBBP8, RBPJ, RBPMS, RCHY1, RECQL, RFC3, RHOBTB3, RIDA, RLN2, RMDN1, RNF141, RNF216, ROS1, RPA3, RPE, RPL19, RPLP0, RPN1, RPS15, RPS17, RPS6KA1, RRM2, RTKN, RUNDC3A, S100A13, S100A9, SAFB, SCN1B, SCO2, SDC1, SERHL2, SERPINB3, SERPINE2, SFRP1, SGPL1, SH2D1A, SH3BP4, SH3GL2, SHE, SKP2, SLC19A2, SLC19A3, SLC1A4, SLC22A23, SLC25A16, SLC25A29, SLC25A32, SLC25A47, SLC25A5, SLC25A51, SLC38A9, SLC39A11, SLC4A2, SLC61A1, SLC9A2, SMAD3, SMC6, SMIM11, SOAT2, SORL1, SOX13, SPA17, SPAG5, SPARC, SPARCL1, SPC25, SPDL1, SRA1, SRSF6, SSH3, SSTR5, ST3GAL1, STK11IP, STOM, STUB1, SULF1, SUMO1, SUZ12, SYNGR3, TACR2, TAF4B, TAPBP, TBCC, TBX21, TBX3, TCEA1, TCIRG1, TDG, TDP2, TFEC, TFRC, TGFB2, TGM5, TGS1, THSD7A, TK1, TMED2, TMEM128, TNFAIP6, TNFRSF11B, TNPO2, TOB1, TOLLIP, TOP2A, TPMT, TRAF3, TRAPPC1, TRIP11, TSG101, TSPAN2, TSPAN3, TSPYL1, TTC7A, TTYH3, TUBB6, TXN, TYMP, UBA52, UBN1, UGDH, UHRF1, UPP1, USP1, USP45, USP7, VEGFA, VHL, VPS4B, WNT5A, XCL2, XPOT, YEATS4, ZBED11, ZDHHC17, ZFP36L1, ZNF184, ZNF395, ZNF415, ZNF496, ZNF574, ZNF608, ZSCAN22

Column: ADVS-8-2101458-s013.xlsx-S_Table_8_3_GSE21032-Unnamed_175
Caption: Supporting Table 8.3  Click here for additional data file
Genes (505): ABAT, ABCA8, ABCB4, ABCC3, ABCF2, ABCG4, ADD3, ADRM1, AHI1, AIFM2, AKAP6, AKR1C2, ALKBH8, ALOX15B, AMIGO1, ANKRD44, ANO1, APOC2, AREG, ARF1, ARHGAP25, ARHGEF12, ARHGEF18, ARHGEF2, ARHGEF3, ARL4A, ARLN, ASAP1, ASB2, ASRGL1, ASS1, ATAD2, ATAD5, ATF6, ATF6B, ATF7IP, ATP12A, ATP5F1A, ATP5MC2, ATP5ME, ATP6V0D1, AVL9, B4GALT2, BAIAP2, BAMBI, BASP1, BCAN, BCOR, BLTP3B, BLVRA, BNIP3, BUB1B, C12orf56, CALD1, CALM1, CAMK1D, CCDC71, CCDC78, CCL27, CCNB2, CCNE1, CCNG1, CCNL1, CCR2, CD300LG, CD7, CDC42EP3, CDCA7L, CDK12, CDK5R1, CDT1, CEACAM6, CEBPB, CEBPG, CELF2, CENPN, CEP57L1, CES2, CFTR, CGREF1, CIMAP3, CKAP2, CLEC2D, CLMP, CLSTN2, CLTCL1, CNOT7, COA7, COL21A1, COL6A2, COL9A2, COX7B, CR2, CS, CSRP1, CXCL8, CXCR2, CYB5A, CYC1, CYP27A1, DAPP1, DCAF16, DDT, DDX1, DDX3X, DEFA5, DGCR6, DHX9, DIPK1B, DIRAS2, DKK1, DLGAP4, DLGAP5, DNAJC2, DTX4, DUSP1, DUSP16, DUSP6, DYNC1LI1, ECM1, EDN3, EFEMP2, EIF2B4, EIF2S2, EIF3C, EIF4EBP1, EIF4EBP2, ELAPOR1, ELAVL2, ELF1, ELOC, EMC9, ENSA, EP400, ERCC3, ERG, ERVW-1, EWSR1, EXOSC9, F9, FAAH, FAM13A, FAM171A1, FBXO44, FCER2, FCGBP, FGF20, FGL2, FHL1, FIGNL1, FOXP1, FTO, FZD5, GALNT2, GARRE1, GC, GCHFR, GEMIN5, GFRA1, GGH, GLCCI1, GLIS2, GMDS, GMNN, GNG10, GNG8, GNL2, GOLGA5, GOT2, GPX1, GRK3, GTSE1, H2AC25, H3C4, HACD3, HAGH, HAPLN4, HAT1, HBEGF, HBG2, HDAC9, HELLS, HEMGN, HIC2, HIP1R, HLA-DMB, HMGN3, HNRNPK, HOXD13, HPGDS, HS6ST3, HSD3B1, HSP90AB1, HSP90B1, HSPA4, HSPD1, HSPH1, ICAM1, ICE1, IFNA2, IFNA7, IGF2, IHH, IL18BP, IL1B, IL4, ILDR1, INTS5, IRF1, ISCU, ITPKC, ITSN1, JAG1, KDM5B, KIAA1671, KIF23, KIR3DL3, KITLG, KLF9, KRT19, LAMA4, LAMA5, LARP1, LCK, LETMD1, LGALS3BP, LHX1, LIMS1, LOX, LRIF1, LY6E, MAGED1, MALSU1, MALT1, MAOA, MAP3K19, MARCKS, MATCAP2, MBD4, MCHR2, MCM5, MECOM, MED24, MED26, MED6, MEGF9, MFSD1, MFSD6L, MIA3, MIGA2, MLLT11, MPRIP, MRPL12, MRPS12, MTCL1, MTERF3, MYO5B, NAA30, NAB2, NCAPD3, NDST2, NDUFB7, NFE2, NLGN1, NOL3, NPY2R, NRGN, NUCKS1, NUDT11, OAF, OAS1, OGT, OLFML2B, ONECUT1, OR4C16, OR4D10, OR51T1, OR5H1, OR8S1, P2RX4, P2RX5, P4HA1, P4HTM, PAQR5, PBK, PCCB, PCNT, PDAP1, PDE4B, PDGFRA, PDIA2, PDP1, PERP, PFDN1, PIK3R3, PIRT, PKN2, PLCG1, PLEC, PLEKHO2, PLIN4, PLSCR4, PLXDC1, PNMA2, PNMA8A, POLA1, POU2AF1, PPP1CC, PPP1R1A, PPP2R5C, PRDX1, PRKCA, PRKCQ, PRKD3, PRKDC, PRLR, PROS1, PROSER2, PROZ, PRPF40A, PRRX1, PSD3, PSMA3, PSMA7, PSMB2, PSMD2, PTGR2, PTPRG, RAB33A, RAB6A, RAB8A, RAB8B, RAD23B, RAD51AP1, RALGPS2, RANBP1, RAP1B, RAP1GAP, RASGEF1A, RASSF1, RBKS, RBM34, RBMS1, RC3H2, RCAN2, RCC1, RER1, RESF1, RETREG1, RETSAT, RMDN2, RMND5B, RNF125, RNF149, RNLS, RO60, ROCK1, RPL21, RPL36A, RPLP1, RPS27L, RPS6KA2, RRM1, RRS1, RSL24D1, RSPH6A, RUVBL1, SCG3, SCN5A, SDHB, SDK2, SEMA6A, SEPHS1, SERINC5, SERPINA1, SERPINB12, SETDB2, SFTPA1, SGMS2, SH3BP5, SHC3, SHISA2, SHISA5, SHMT1, SINHCAF, SLC10A6, SLC11A1, SLC11A2, SLC16A12, SLC17A7, SLC1A1, SLC20A2, SLC25A12, SLC25A36, SLC31A2, SLC35C1, SLC35D1, SLC35F5, SLC37A4, SLC38A1, SLC39A4, SLC44A1, SLC4A1, SLC7A11, SLC9A3, SLFN12, SMAD4, SMAD7, SMC3, SMIM8, SNRPB, SNRPE, SNX7, SPC25, SPEF1, SPINK2, SPRY2, SPTLC2, SRP14, SRP72, SRPX, SST, STAM2, STOML1, STRBP, SUCO, SULT2B1, SYNE2, SYT17, SYT9, TAAR6, TAC1, TAC3, TAPBP, TARS1, TBC1D16, TELO2, TENM2, TEX2, TEX30, TFB1M, TFDP1, TGFB3, TH, THBS2, THNSL2, TIAM1, TIMM17A, TIPARP, TMEM163, TMEM37, TMEM94, TNFRSF10B, TNFRSF6B, TNFSF4, TOP2A, TOPBP1, TPM3, TRAM2, TRAT1, TREM1, TRIO, TRMT11, TRPC6, TSC22D3, TTBK2, TTLL1, TTN, TUBB6, TUFT1, TUT4, TVP23A, UBE2G1, UHRF1, ULK1, ULK2, UST, VAMP3, VCPKMT, VDR, VEGFA, VRK1, VWA8, WIPI2, WNT11, WNT6, WSB2, WWTR1, XK, XPR1, YBX3, YRDC, YTHDF1, ZBTB16, ZBTB42, ZC2HC1A, ZC3HAV1L, ZDHHC5, ZKSCAN7, ZMYM4, ZMYM5, ZMYM6, ZNF165, ZNF432, ZSWIM6

Column: ADVS-8-2101458-s013.xlsx-S_Table_8_3_GSE21032-Unnamed_176
Caption: Supporting Table 8.3  Click here for additional data file
Genes (501): AAK1, ABCA13, ABCA7, ABCC1, ABCC4, ACBD5, ACOT6, ACOT7, ACTN2, ACTR1B, ACTR6, ADAMTS1, AFTPH, AGBL5, AKAP12, ALDH3A2, AMOTL2, ANKRD13C, AP3B1, APLP1, AREG, ARF4, ARHGEF7, ARL5A, ARMC1, ASCC1, ATP11A, ATP5MG, ATP5PO, ATRAID, AVIL, B3GALNT1, B3GAT1, BAIAP2, BCAP29, BCAS2, BMP4, BNC2, BOLA2, BUB1B, C11orf68, C1QTNF12, CACNA1D, CACYBP, CALCOCO2, CALD1, CANX, CARNMT1, CASR, CAT, CAVIN2, CCNA2, CCNL1, CCT4, CD3E, CD47, CD69, CD86, CD9, CDC25A, CDC50B, CDK5R1, CDKL5, CDKN1A, CDKN2C, CDT1, CEL, CELF2, CENPH, CENPQ, CEP350, CFH, CFLAR, CHD1, CHEK1, CHKA, CHMP2A, CHPT1, CHRNA5, CIDEB, CLC, CLK2, CMC4, COL4A5, CPS1, CRISPLD2, CSE1L, CSF2RB, CTNNB1, CTNND1, CTSL, CYB561, CYB5R1, CYBA, CYYR1, DAB2IP, DACH1, DCC, DCK, DCLK2, DCPS, DDB1, DDX11, DDX17, DDX24, DDX39A, DDX4, DENND2D, DESI1, DGAT1, DHRS3, DLGAP5, DNAH2, DNAJB9, DNAJC15, DNAJC5, DNTTIP2, DPP3, DPYSL4, DUSP22, E2F1, EBI3, EBNA1BP2, EFHC1, EGFL7, EIF2AK2, EIF2AK3, EIF3D, EIF3I, EIF6, EMP2, ENPP1, ERCC6L, EREG, ETV6, F2RL1, FABP1, FADS3, FAM110B, FAM114A2, FAM149B1, FAM174A, FAM9A, FANCE, FASN, FAT3, FBN1, FGF9, FGFBP2, FHDC1, FKBP14, FKBP5, FLT1, FRYL, FTCD, GABRB1, GALNT6, GAS2, GEN1, GGA1, GINS1, GJA1, GMPR, GORAB, GOSR2, GPAA1, GPR160, GRAMD4, GRB10, GREM1, GSTP1, GYPC, GZMH, H3-3B, H3C3, HADH, HECTD3, HEXB, HLA-DOA, HLA-DQA1, HM13, HNF1A, HNRNPD, HNRNPR, HOMER1, HOPX, HOXA1, HPS1, HRAS, HRH1, HSD3B2, HSPB8, HSPE1, IFIH1, IFITM3, IFNA1, IFNA4, IFNA8, IKZF1, IL16, IL1RN, IL3RA, ING3, IQSEC1, ITPR2, JAK3, JMJD6, KALRN, KBTBD6, KIAA1191, KIF20A, KLF6, KLHL15, KNTC1, KRT14, LAPTM5, LCP2, LEFTY2, LEPR, LEPROT, LGMN, LIFR, LMCD1, LMNA, LMNB1, LRRC36, LYPD3, MACC1, MARVELD3, MBD4, MCM3, MCM5, MDM2, MED12, MED13, MEF2A, MET, MFHAS1, MGLL, MID1, MKLN1, MKRN1, MMD, MMP13, MPZL1, MPZL2, MRC2, MRGPRX2, MRPL10, MRPL12, MRPL30, MRPL33, MRPL35, MT1E, MT3, MTA3, MTHFD1, MYD88, MYO5A, NAPEPLD, NARF, NASP, NAT10, NAT2, NCBP2, NCF1, NCR2, NDUFA1, NDUFB1, NDUFS6, NPAS3, NPTX1, NPVF, NPY5R, NR0B2, NR1D1, NRROS, NT5C, NT5DC2, NT5E, NTF4, NUDT5, NUP54, OAZ1, OCLN, OGDHL, OLFM1, OR51A4, OR6S1, OR7D4, OTULINL, P2RX5, P2RX7, PAAF1, PACSIN2, PAMR1, PAPOLA, PAPPA, PARP4, PCDH11Y, PFDN4, PFKFB1, PGRMC1, PHF5A, PICALM, PIM1, PITPNM2, PLA2G6, PLD3, PLET1, PLOD1, PLPBP, PLSCR4, PMAIP1, PML, POLR3D, POMT2, PPM1D, PPP1R2, PPP2R2A, PRC1, PRCP, PRDX6, PREX1, PROS1, PRR11, PRR16, PRR18, PRSS2, PSIP1, PSMA3, PSMB3, PTGS2, PTHLH, PTPRF, PWP1, QKI, RAB1B, RAB2A, RAB5A, RAB8B, RACGAP1, RAD21, RALGAPB, RAPGEF3, RAPGEF6, RBAK, RBM14, RBMX, RCC1L, RCC2, RCN2, RDH5, REEP6, RELB, RETREG1, RGS2, RHBDF1, RHOG, RIT1, RNF11, RNF7, RPL14, RPL22, RPL23, RPLP2, RPN2, RPS3A, RPS6KA3, RPS6KB1, RPS6KC1, RPSA, RRAGA, RTCA, RTN4R, S100A10, S100A4, S100A8, SCARB1, SDC2, SEC24C, SEH1L, SEL1L3, SELENOI, SELENOP, SEMA3C, SEPHS1, SERPINH1, SESN2, SF3A3, SFTPA2, SH2B2, SH3GL2, SHISA4, SIM1, SIRT5, SIX6, SKIL, SLC17A4, SLC25A1, SLC25A27, SLC2A3, SLC35B2, SLC5A8, SLC9A5, SLFN12L, SMAD3, SMC4, SNAI2, SNTA1, SNTB1, SOX13, SOX7, SPATS2L, SPC24, SPI1, SPINK1, SPP1, SQOR, SQSTM1, SREBF1, SRP9, SRRM1, SRSF6, SSBP2, SSTR1, STEAP3, STIL, STK17A, STMN1, STOX2, SULT1C4, SUPT16H, SURF1, SYNC, SYT14, TACR1, TACR2, TAT, TFAP2C, TGFB3, TGFBR3, THOC3, TIAM2, TIMP2, TINAGL1, TIPE1, TM6SF2, TMEM176B, TMEM223, TMEM263, TMEM68, TMPO, TNC, TNS3, TOB1, TPD52, TRA2B, TRNP1, TSPOAP1, TTC19, TTC27, TTLL13, TWF2, UBA52, UBA7, UBALD1, UBL3, UBLCP1, UNG, UNK, UPF2, UQCRB, USP25, VPS13D, VPS26A, VPS37A, VWA5A, WAC, WARS1, WBP2, WDR70, WDR81, YAE1, YAP1, YBX3, YPEL5, YWHAQ, ZC3H11A, ZC3H3, ZNF140, ZNF225, ZNF248, ZNF267, ZNF334, ZNF564, ZNF595, ZNF614, ZNF830, ZNHIT3, ZWILCH

Column: ADVS-8-2101458-s013.xlsx-S_Table_8_3_GSE21032-Unnamed_177
Caption: Supporting Table 8.3  Click here for additional data file
Genes (504): AADAC, ABCA6, ABHD12, ABHD15, ACACA, ACHE, ACKR3, ACSL4, ACSL5, ADAMTS3, AEN, AGAP2, AGL, AGXT2, AKAP1, AKAP19, ALAS1, ALDH1A1, ALMS1, AMH, ANK3, ANXA2, ANXA7, ANXA9, APOE, APOL3, ARF3, ARHGAP18, ARID5B, ARNT, ARPC1A, ASB13, ASCL4, ATF7IP2, ATP11B, ATP5MC1, ATP6V0A4, ATP6V0E2, ATP8A1, ATP8B1, ATP9A, B3GNT5, B4GALT1, B4GALT3, BBOX1, BCAT2, BCL10, BCL6, BHLHE22, BMAL1, BORCS8-MEF2B, BRCA1, BST2, BTBD7, BUB1, BUB1B, BUB3, C1orf174, C1orf54, C3AR1, C5, CALM2, CALML6, CAMK2G, CAMK4, CAP1, CAPZB, CBX6, CCDC121, CCDC28B, CCL2, CCNA1, CCNB2, CCNB3, CCNE1, CCNL1, CCNY, CD24, CD52, CD9, CDK6, CDK8, CENPW, CEP170, CEP192, CEP55, CFLAR, CHRNB1, CKAP5, CLMB, CNN2, COL16A1, COX7A2L, CPEB1, CPEB4, CPM, CRAT, CRIP1, CSE1L, CTSC, CXCL8, CXCR2, CXCR4, CYP2J2, CYTIP, DAZAP2, DBF4, DCLRE1C, DCPS, DEGS1, DGCR8, DHX16, DIAPH1, DIPK1A, DLD, DLG5, DMD, DMPK, DNAH2, DNAJB9, DNAJC18, DNAJC19, DPM1, DTWD1, EAPP, ECHDC1, EDEM1, EIF3F, EIF4EBP1, EIF4ENIF1, EIF4G1, EMC9, EMILIN1, ENHO, ENPP3, EPB41L4B, EPPK1, ERFE, ESRRG, ETV1, EXD2, F2RL1, FADS1, FAM110C, FAM171B, FANCI, FASTKD4, FBXO11, FEM1C, FERMT1, FGD4, FGF7, FGFR1, FGFR3, FIBIN, FLNC, FOXF1, FOXJ3, FOXM1, FRY, FUS, GCGR, GCH1, GET3, GIT1, GLG1, GLS, GNA14, GNAI1, GNL3, GPBP1L1, GPD1L, GPR50, GRIPAP1, GRSF1, GSDME, GSN, GSR, GSTA1, GSTP1, GTSF1, H2AC6, H3C6, HABP4, HAS2, HAUS1, HCK, HCLS1, HDLBP, HEG1, HELLS, HEMK1, HES3, HIKESHI, HK1, HLA-DOB, HMMR, HNRNPUL1, HRH2, HS3ST1, HSBP1, HSD11B1, HSPB1, HSPB2, HSPB6, HSPB8, HTR1D, HUS1, IDNK, IFI27, IFITM2, IFITM3, IFNA5, IFNB1, IFRD2, IGF1R, IL3RA, IL4R, IMPA2, IMPACT, IQCH, ITGA3, ITGB5, ITIH2, ITPR2, JARID2, KANK1, KCND3, KCNJ3, KCNJ4, KIF18A, KIF2C, KIF3A, KISS1R, KL, KLC1, KLHL24, L3HYPDH, LDLRAD4, LGALS8, LIMA1, LMAN1L, LMAN2, LOC391322, LRP8, LRRC20, LTC4S, LY6E, LYVE1, MAGED1, MAPKAPK5, MARK2, MAT2A, MCCC2, MCMBP, MEN1, MGAT5, MITF, MKNK2, MRPL51, MRPS12, MSH6, MT1A, MT1F, MT1G, MT3, MTCL2, MUC1, MUC21, MYO1E, MYO5B, MYO9B, NAB1, NACC2, NCAPD2, NCOA3, NDE1, NDUFA10, NDUFA12, NDUFB8, NEIL1, NELFA, NF1, NFE2L1, NHSL3, NIPBL, NME1, NOD2, NOP10, NOS1, NOSTRIN, NPAS3, NPFFR2, NPM1, NPM3, NQO1, NR1D2, NRGN, NSG1, NTS, NUCKS1, NUDT1, NUDT11, NUP93, NUPR1, OAZ1, OGFR, OPHN1, OR51A2, OR6F1, OSBPL1A, OTUD5, P2RX1, PAFAH1B2, PAPOLA, PAPPA, PAPSS2, PATZ1, PCCA, PDE4DIP, PF4, PFKP, PHIP, PIKFYVE, PKIB, PKM, PLIN3, PLK5, PLOD3, PLP2, PLS1, PML, PNN, POLE, POLR1B, POLR3F, PON2, POP7, PPP1R3C, PREX1, PRIMA1, PRKAB1, PRKDC, PRKX, PRNP, PRRX2, PRSS2, PRX, PSMB4, PSMC3, PSMF1, PTGFR, PTN, PTPRD, PTPRE, PTPRK, PTPRM, PTPRS, PWP1, RAB11FIP1, RAB8B, RAD54L, RASGRF2, RASSF7, RCSD1, RGS6, RHD, RHOC, RHOF, RNF44, RPL23, RPL23A, RPLP1, RPS15A, RPS2, RPS6KA2, RRAS, RSPO1, RTN4, S100A13, SAMHD1, SBDS, SDC4, SDHB, SELE, SERF1A, SERP1, SERPINA6, SERPINB5, SERPINF1, SERPINH1, SESN2, SF3A3, SFPQ, SFTPB, SGPP2, SH3PXD2A, SHC1, SHCBP1, SHISA2, SHMT1, SLC11A1, SLC22A24, SLC2A13, SLC30A5, SLC31A1, SLC35D3, SLC6A18, SLC7A7, SLC9A6, SLCO4A1, SMC1A, SMIM20, SOCS4, SOX1, SP100, SPARCL1, SPART, SPC25, SPINK1, SPINK2, SPRED1, SRM, SRP14, SSTR2, STARD10, STIP1, STOM, STX11, SUCLA2, TAC3, TACC3, TACR3, TANC2, TANK, TARS1, TBC1D5, TBP, TCF4, TENT5A, TEX13B, TFRC, TGFBI, TGIF2, THBS1, TIMP2, TLK1, TLNRD1, TMC7, TMEM116, TMEM131, TMEM200B, TMEM212, TMEM220, TMEM65, TMLHE, TMTC1, TNFAIP3, TNNI1, TNS3, TPD52L1, TPM2, TPST1, TRAM2, TRDN, TRIM2, TRIM32, TRIO, TRIP6, TRNP1, TSPY2, TTC27, TTC9, TTLL10, TTPA, UBASH3B, UBE2H, UBE2L3, UBE2V2, UBE2Z, UQCC3, UROD, USP34, UST, UTP14A, VAMP8, VGF, VLDLR, VPS41, WASHC3, WASHC4, WDR46, WDR77, WNT10B, WSCD1, WWTR1, XPC, XPO5, YJU2, ZBTB6, ZNF286A, ZNF460, ZNF576, ZNF724
